Gene lists read by software from the paper's tables and supplementary files (Rummagene). Names were converted to human gene symbols, whatever the organism studied; row order is not kept.

Genes (9): AP1M2, CDK5, CXCL12, IFFO1, MFAP4, PAFAH1B3, SLC25A10, SMG5, TGFBR2
Column: 41698_2024_730_MOESM3_ESM.xlsx-Sheet1-Gene

Paper: PMC11502849
